Gene lists read by software from the paper's tables and supplementary files (Rummagene). Names were converted to human gene symbols, whatever the organism studied; row order is not kept.

Genes (9): CDC42BPB, CIITA, ICE1, NACC1, PHYKPL, PTPRC, SF1, VPS13C, VPS8
Column: v1.xml-TABLE_1-Gene_symbol

Paper: PMC4522369
